Paper: PMC9240387
Gene lists read by software from the paper's tables and supplementary files (Rummagene). Names were converted to human gene symbols, whatever the organism studied; row order is not kept.

Column: Table2.XLSX-Sheet1-Unnamed_1
Caption: Click here for additional data file
Genes (369): AAGAB ABAT ABCC1 ABCG2 ACACA ACHE ACP3 ACTB ADCY2 ADH1A ADH1B ADH1C ADIPOQ ADRA1A ADRA1B ADRA1D ADRA2A ADRA2B ADRA2C ADRB1 ADRB2 AHR AHSA1 AKR1B1 AKR1C1 AKR1C3 AKT1 ALB ALDH3A1 ALG5 ALOX12 ALOX5 ALPI AMY2A APBA3 APC APOB APOD AR ATP5F1B BAD BAX BBC3 BCL2 BCL2L1 BDNF BIRC5 BMPR2 CA2 CACNA2D1 CALCR CASP3 CASP7 CASP8 CASP9 CAT CAV1 CCK CCL2 CCNA2 CCNB1 CCND1 CCND2 CD40LG CDK1 CDK2 CDK4 CDK6 CDK7 CDKN1A CDKN2A CES1 CETP CFLAR CHEK1 CHEK2 CHRM1 CHRM2 CHRM3 CHRM4 CHRM5 CHRNA2 CHRNA7 CHUK CITED1 CLDN4 COL1A1 COL3A1 CORO7 CRH CRP CTNNA1 CTNNB1 CTRB1 CTSD CXCL10 CXCL11 CXCL2 CXCL8 CYCS CYP19A1 CYP1A1 CYP1A2 CYP1B1 CYP2C9 CYP2E1 CYP3A4 DCAF5 DDIT3 DIO1 DNPEP DPP4 DRD1 DRD2 DRD5 DUOX2 E2F1 E2F2 ECE1 EDN1 EDNRA EEF1E1 EGF EGFR EGLN1 EIF6 ELK1 ENPEP ERBB2 ERBB3 ESR1 ESR2 F10 F11R F3 F7 FABP1 FABP5 FASLG FASN FCER2 FN1 FOS FOSL1 FOSL2 FXYD2 G6PC1 GABBR1 GABRA1 GABRA2 GABRA3 GABRA5 GABRA6 GABRB3 GABRE GABRG3 GAP43 GCG GJA1 GJB1 GNRH1 GNRHR GOT1 GRIA2 GRIN2D GRM1 GRM5 GSK3B GSR GSTM1 GSTM2 GSTP1 HAS2 HERC5 HIF1A HK2 HMGCR HMOX1 HNF1A HNF4A HSD11B2 HSD3B1 HSD3B2 HSF1 HSP90AA1 HSPA5 HSPB1 HTR1A HTR1B HTR2A HTR2C HTR3A ICAM1 IFNG IGF1R IGF2 IGFBP3 IKBKB IKBKG IL10 IL13 IL1A IL1B IL2 IL4 IL6 INS INSR IRF1 ITGB3 ITM2C JAK2 JUN JUP KCNH2 KCNMA1 KDR LACTBL1 LDLR LPL LTA4H LYZ MAOA MAOB MAP2 MAPK1 MAPK10 MAPK14 MAPK3 MAPK8 MCL1 MDM2 MET MGAM MMP1 MMP10 MMP13 MMP2 MMP3 MMP8 MMP9 MPO MS4A2 MT-ND6 MT2A MTTP MUC1 MYC NCF1 NCOA1 NCOA2 NFATC1 NFE2L2 NFKBIA NKX3-1 NOS2 NOS3 NOX5 NPEPPS NPM1 NQO1 NR1I2 NR1I3 NR3C1 NR3C2 NTRK2 NUF2 ODC1 OLR1 OPRD1 OPRM1 PAM PARP1 PARP4 PCNA PCOLCE PCP4 PDE10A PDE3A PDX1 PGR PIK3CG PIM1 PKIA PLAT PLAU PLB1 PLG PNP PON1 POR PPARA PPARD PPARG PPP3CA PRKACA PRKCA PRKCB PRKCD PRSS1 PRSS3 PSMD3 PSME3 PTEN PTGER3 PTGES PTGS1 PTGS2 PTPN1 PYGM PYY RAF1 RASA1 RASSF1 RB1 RBP2 RELA RUNX1T1 RUNX2 RXRA RXRB RXRG SCD SCN5A SELE SERPIND1 SERPINE1 SIRT1 SLC2A1 SLC2A2 SLC2A4 SLC5A5 SLC6A2 SLC6A3 SLC6A4 SLPI SOAT1 SOAT2 SOD1 SPDEF SPP1 SREBF1 STAT1 STAT3 SULT1E1 TDRD7 TEP1 TERT TGFB1 THBD TIMP3 TNF TOP1 TOP2A TOP2B TP53 TRIM26 TRPM2 TRPV1 TUBB1 TYR UCP2 UCP3 UGT1A8 VCAM1 VCP VEGFA XDH XIAP

Column: Table4.DOCX-0-Gene_name
Caption: Click here for additional data file
Genes (103): ABCG2 ACTB ADIPOQ AHSA1 AKT1 ALOX5 ALPI BCL2 BDNF BIRC5 BMPR2 CASP3 CAV1 CCL2 CCNA2 CCND1 CDKN1A CDKN2A CFLAR COL1A1 COL3A1 CRP CTNNB1 CXCL10 CXCL11 CXCL8 CYP2C9 DDIT3 E2F1 ECE1 EDN1 EGF EGFR ELK1 ERBB2 ESR1 F10 FASLG FN1 FOS FOSL2 HIF1A HK2 HMOX1 HSP90AA1 HSPA5 HSPB1 HTR2A ICAM1 IFNG IGF1R IGFBP3 IL10 IL13 IL1A IL1B IL2 IL4 IL6 JAK2 JUN KCNMA1 LTA4H MAPK1 MAPK14 MAPK8 MMP1 MMP13 MMP2 MMP3 MMP9 MPO MUC1 NFE2L2 NOS2 NR1I2 NR3C1 PARP1 PCNA PIK3CG PIM1 PLAU PLG PTEN PTGS1 PTGS2 RAF1 RASA1 RELA RUNX2 SERPINE1 SIRT1 SOAT1 SPP1 STAT3 TERT TGFB1 TIMP3 TNF TP53 VCAM1 VEGFA XIAP

Column: Table3.XLSX-Sheet1-Unnamed_2
Caption: Click here for additional data file
Genes (734): ABCA3 ABCB1 ABCC3 ABCG2 ACE ACE2 ACKR1 ACR ACTB ADAM10 ADAM17 ADAM33 ADAR ADARB1 ADGRE2 ADGRE5 ADIPOQ ADORA2B AGER AGT AGTR1 AGTR2 AHSA1 AICDA AIM2 AIMP2 AKAP13 AKT1 AKT2 ALK ALOX5 ALPI ALPP AMBP ANGPT1 ANGPT2 ANK1 ANO1 ANXA1 ANXA2 ANXA5 AOC3 APCS APOA1 AQP1 ARCN1 AREL1 ARG1 ARHGAP12 ARHGAP35 ARHGEF2 ARHGEF7 ARID3A ARMH1 ASCC1 ASPRV1 ATF3 ATF4 ATG4B ATP11A ATP12A ATP6AP2 ATP8B1 B3GAT3 BACH1 BCHE BCL2 BDNF BECN1 BHLHE40 BIRC5 BMP3 BMP4 BMPR2 BRCA2 BRD4 BTK C3 C3AR1 C5AR1 CASP3 CASP4 CAV1 CBLIF CCL17 CCL18 CCL2 CCL21 CCL22 CCL3 CCL4 CCL4L1 CCL4L2 CCL5 CCL7 CCL8 CCN1 CCN2 CCN4 CCN5 CCNA2 CCND1 CCNE2 CCR10 CCR2 CCR7 CD151 CD163 CD248 CD274 CD276 CD28 CD36 CD40 CD46 CD47 CD55 CD68 CDCP1 CDH11 CDH2 CDKN1A CDKN2A CDKN2B CEACAM3 CEACAM5 CEACAM7 CEL CEMIP CETN1 CFLAR CFTR CHI3L1 CKAP4 CNR1 CNR2 COL18A1 COL1A1 COL1A2 COL3A1 COL4A5 COMP CR1 CR2 CREBBP CRIP1 CRK CRLF1 CRMP1 CRP CRYAB CSF1 CSF2 CSF3 CSRP1 CST3 CTNNB1 CTSA CTSL CTSS CUX1 CXCL10 CXCL11 CXCL12 CXCL13 CXCL14 CXCL5 CXCL8 CXCR1 CXCR2 CXCR3 CXCR4 CXCR5 CYP2C9 DAPK2 DCN DCPS DDIT3 DDR1 DECR1 DENR DEPTOR DICER1 DIO2 DKC1 DKK1 DNAH8 DNM1L DNMT1 DNMT3B DPP9 DROSHA DSP DUSP10 E2F1 EBI3 EBNA1BP2 ECE1 ECT2 EDN1 EEF2K EGF EGFR EGR1 EIF1 ELAVL2 ELAVL3 ELK1 ELMOD2 ELN ELOVL6 ENPP2 EP300 EPHA3 EPRS1 ERBB2 ERN1 ERN2 ESR1 ETS1 ETS2 EZH2 F10 F2R F2RL1 F2RL3 FAM13A FAP FAS FASLG FBLN5 FBN1 FBN2 FBRS FBXO8 FCGR2A FCGR3B FER FGF1 FGF10 FGF2 FGF23 FGF7 FGF9 FGFR2 FHIT FKBP10 FN1 FOLR2 FOS FOSB FOSL2 FOXA2 FOXF1 FOXM1 FOXO3 FPR2 FSD1 FST FZD1 FZD2 GABPA GAS6 GATA6 GDF10 GDF15 GGT1 GGTLC3 GLB1 GLI1 GLI2 GLRX GNE GORASP1 GPER1 GPR6 GPR84 GPT GPX4 GRAP2 GREM1 GRHL2 H2AC12 H4C1 H4C11 H4C12 H4C13 H4C14 H4C15 H4C2 H4C3 H4C4 H4C5 H4C6 H4C8 H4C9 HAVCR2 HBE1 HDAC2 HDAC6 HDAC7 HDAC8 HDAC9 HFE HGF HGFAC HIF1A HIPK2 HK2 HLA-A HLA-B HLA-DRB1 HLF HMGB1 HMOX1 HNF1B HOXA2 HOXD13 HP HPGD HPS1 HRG HS6ST1 HS6ST2 HSP90AA1 HSP90AB1 HSPA1A HSPA1B HSPA1L HSPA4 HSPA5 HSPB1 HSPB2 HSPB3 HTR2A HTR7 IAPP ICAM1 IFNG IFT20 IFT88 IGF1 IGF1R IGFBP2 IGFBP3 IGFBP5 IL10 IL11 IL13 IL17A IL17RA IL18 IL18R1 IL1A IL1B IL1RN IL2 IL25 IL33 IL37 IL4 IL4R IL6 IL6R IL6ST IL9 ING4 INKA2 INTS1 IRF5 ITGA2 ITGA5 ITGB8 ITK JAG1 JAK2 JUN JUNB JUND KCNMA1 KIF15 KIT KITLG KL KLF4 KLRC4-KLRK1 KLRK1 KNG1 KRAS KREMEN1 KRT20 KRT5 KRT7 KRT8 L1CAM LAMA1 LAMA3 LANCL1 LCLAT1 LDHA LEF1 LEP LGALS1 LGALS3 LGALS7 LILRA6 LILRB1 LILRB3 LIN28B LOC102724197 LOC102725035 LOC107987462 LOX LOXL1 LOXL2 LOXL3 LOXL4 LPA LPAR1 LTA4H LTBP1 LTBP2 MAD1L1 MAGT1 MAP1LC3B MAP3K10 MAP3K11 MAPK1 MAPK14 MAPK7 MAPK8 MAPKAPK2 MARCHF1 MARCHF8 MARCKS MARK2 MECP2 MERTK METAP2 MGP MICA MID1 MIP MLXIP MMP1 MMP13 MMP19 MMP2 MMP24 MMP28 MMP3 MMP7 MMP9 MMRN1 MOK MPG MPO MPST MRC1 MRTFA MS4A1 MSC MSR1 MST1 MSTO1 MT-CO1 MT-CO2 MTOR MUC1 MUC16 MUC19 MUC5B MUC6 MYBPH MYDGF MYLIP MZB1 NEU1 NFATC3 NFE2L2 NFKB1 NID2 NLRP1 NLRP3 NOD2 NOS1 NOS2 NOTCH1 NOX4 NR1I2 NR3C1 NR4A3 NREP NRF1 NT5E NTRK1 NUDT21 NUMB NUP98 OSM P2RX3 P2RY2 P4HA3 PADI2 PADI4 PARN PARP1 PARP9 PARPBP PCNA PCSK9 PDCD1 PDE6D PDE6G PDGFA PDGFB PDGFRB PELI1 PF4 PGAM5 PHGDH PIAS4 PIK3CA PIK3CB PIK3CD PIK3CG PIM1 PINK1 PKD1 PKD2 PLAU PLG PLK1 PLN PLOD1 PLXNC1 POLDIP2 POSTN POU2AF1 PPBP PPL PPM1A PRC1 PRKAA1 PRKAA2 PRKAB1 PRKD1 PRKDC PRRX1 PSG2 PSIP1 PSMD7 PSME4 PTCH1 PTEN PTGFR PTGS1 PTGS2 PTK2 PTK2B PTPA PTPN11 PTPN13 PTPN5 PTX3 QRSL1 RABEPK RAC1 RAD51 RAF1 RASA1 RBM45 RCN3 RELA RELB REN RET RETN RETNLB RFC2 RGS2 RGS6 RHCE RHO RHOA RIPK3 RND3 RNF19A ROM1 ROS1 RPE65 RPS6KB2 RPSA RSPO2 RTEL1 RUNX2 RXFP1 S100A12 S100A4 S100A9 SART3 SCLY SDC1 SDC2 SDF4 SELENOP SEMA7A SERPINA1 SERPINB3 SERPINE1 SERPINH1 SFTPA1 SFTPA2 SFTPB SFTPC SFTPD SH3BP2 SHMT2 SIPA1 SIRT1 SIRT3 SIRT6 SIRT7 SKP2 SLC12A9 SLC27A5 SLC2A10 SLC2A5 SLC52A1 SLC52A2 SLURP1 SMAD2 SMAD3 SMG1 SMN1 SMN2 SMUG1 SNAI1 SNAI2 SOAT1 SOCS1 SOD3 SPARC SPHK1 SPP1 SPPL2C SPRY2 SRR ST14 STAT3 STAT4 STC1 STIM1 STK17B STK3 STN1 STX17 SULF2 SYT1 TAB3 TAGLN TAL1 TBPL1 TBX21 TEK TERT TET1 TFRC TGFA TGFB1 TGFBR1 TGFBR2 TGM2 THY1 TIAM1 TIMP1 TIMP3 TIMP4 TLR2 TLR3 TLR4 TLR7 TLR9 TM4SF5 TM7SF2 TMBIM6 TMOD3 TMPRSS4 TNC TNF TNFRSF10B TNFRSF14 TNFRSF1A TNFRSF1B TNFRSF8 TNFSF10 TNFSF14 TNS1 TOLLIP TP53 TP63 TPMT TRPA1 TSLP TSPAN1 TTR TTYH1 TUBA1B TWIST1 TXN TYRO3 TYRP1 USP13 UTRN UVRAG VCAM1 VEGFA VEGFD VIM VIP VPS51 VWF WNK1 WNT1 WNT5A WNT7B WWTR1 XBP1 XIAP XK XPR1 XRCC1 YAP1 ZEB1
